Gene lists read by software from the paper's tables and supplementary files (Rummagene). Names were converted to human gene symbols, whatever the organism studied; row order is not kept.

Genes (20): APOC1, APOE, ATOX1, C1QA, C1QB, C1QC, CD74, CTSB, CTSD, CTSZ, FTL, GPNMB, HLA-C, IFI27, LGMN, PLD3, PRDX1, PSAP, SERPING1, TMEM176A
Column: ADVS-11-2401061-s001.xlsx-Sheet1-APOE_sig

Paper: PMC11186051
